Paper: PMC7880901
Gene lists read by software from the paper's tables and supplementary files (Rummagene). Names were converted to human gene symbols, whatever the organism studied; row order is not kept.

Column: NIHMS1649581-supplement-2.xlsx-DESeq_V7_1_and_3_vs_Ctrl_1to2_f-Table_S1_List_of_AR-V7-regulated_genes
Caption: upon AR-V7WT expression (Fig. 6C and Supplementary Fig. S8, FDR < 0.05, listed in **Supplementary Table S1**)
Genes (144): PTGER4, TTBK2, MOGAT2, TUBA3D, KRT6C, FAM174B, TRIM49D2, CENPN, HSPA1B, B2M, GRIN3A, FAM111B, SLC2A12, HES6, GNAI1, MUC19, ANLN, CHRNA2, TMT1A, C1orf21, TENM1, DHRS13, HOMER2, SOCS2, CLGN, HTT, MAF, TMEM144, ELOVL5, PFKFB2, GCLC, AKAP12, MBOAT2, CROT, SSR3, PCDH11Y, UNC5B, ACSL3, EDA, ADAM7, COL5A2, RFX6, VMP1, LPAR3, FMN1, TNFRSF19, TMEFF2, SYT4, KLK2, TACC2, CAPN2, RIMS1, HOPX, ZNG1A, SACS, INKA2, MAFB, TUBA3E, SLC45A3, MAN1A1, PIK3R1, LDHA, USP9Y, CDH2, ABCC4, BIRC3, FADS2, BMPR1B, SLC41A1, PMEPA1, GLUD1, PLPP1, TRIM36, F2RL1, FAM43A, KRT6A, UGT2B28, PRR15L, ELL2, DBI, OSBPL8, TPM1, ORM1, RPN1, RHOB, ADGRG6, KLK3, MAST4, FASN, PRC1, IGF1R, ORC5, KLK4, BTG1, STK39, HMGCS1, FDFT1, SEMA3C, SGK3, SORD, OPRK1, GUCY1A1, ATAD2, TMCC3, APOD, RAB21, ACACA, RHOU, ERRFI1, STXBP5L, EFNB2, GRIK1, NBN, NUCLEOLIN, HPGD, MYBPC1, SLC25A33, ORM2, USP43, CALD1, SLC26A3, CUL4B, DIAPH1, SLC38A4, LIFR, HSD17B4, KCNMA1, CYRIA, KRT6B, NNT, SPOCK1, GNMT, FADS1, FKBP5, NKX3-1, SESN1, TMPRSS2, TIPARP, LAT2, NUCB2, PLK1, RTN4, VPS26A, UGT2B11
